Source: Rummagene, which extracts columns of genes from supplementary tables. Genes are given as human symbols even where the study used another organism, and not in the table's order.

Genes (6): ATP5PF, F2, F5, F7, F8, F3
Column: 1743-8462-2-27.nxml--Federal_cut_point
Caption: federal policies from 1980 to 2001 related to age group are detailed in table **5**  Classification of federal policy effects on trends in age group related annual proportion of episodes by payment classificationF1F2F3F4F5F6F7F8

Paper: PMC1312311
